Paper: PMC5350109
Gene lists read by software from the paper's tables and supplementary files (Rummagene). Names were converted to human gene symbols, whatever the organism studied; row order is not kept.

Column: Table1.XLSX-getoh_-_bins-Unnamed_7
Caption: After applying filtering and meta-analysis, results were available for **1**  Click here for additional data file
Genes (7): CHODL, LRRC7, MARCHF1, MYH10, PRKCE, SGCG, SV2B

Column: Table1.XLSX-problems_-_bins-Unnamed_7
Caption: After applying filtering and meta-analysis, results were available for **1**  Click here for additional data file
Genes (8): CTSC, CYTH3, FGF6, ITIH5, OCA2, RORB, SAMD12, SPRED2
